Paper: PMC5310575
Gene lists read by software from the paper's tables and supplementary files (Rummagene). Names were converted to human gene symbols, whatever the organism studied; row order is not kept.

Column: 11033_2016_4088_MOESM8_ESM.xls-Network_list-Unnamed_1
Caption: Table 9S Enrichment analysis report of transcription factors (TFs) involved with regulation of DE genes by Analyzed Networks (AN) transcription regulation analysis. (XLS 33 KB)
Genes (16): ETS1 HIF1A E2F1 YY1 SPI1 IRF4 JUN SP3 NANOG STAT1 SP1 CREB1 EGR1 STAT3 MYC IRF8

Column: 11033_2016_Article_4088.nxml--Gene_symbol
Caption: The validation of gene expression data was performed by qRT-PCR for 1**4**  The genes validated by real-time quantitative reverse transcription PCR (qRT-PCR) methodADAM9MS4A1MSH2HIF1ACFDITCHS100A4CEBPATYROBPLGALS1CXCL8TGFBIBNIPLLTBUCHL5reference geneRPLP0reference gene
Genes (16): BNIPL S100A4 CXCL8 LTB RPLP0 ADAM9 LGALS1 ITCH MSH2 HIF1A TGFBI CFD TYROBP MS4A1 CEBPA UCHL5
